Gene lists read by software from the paper's tables and supplementary files (Rummagene). Names were converted to human gene symbols, whatever the organism studied; row order is not kept.

Genes (113): ABI2, ACE2, ACTA1, ALAS1, ARRB1, ASAP2, BAG4, BCL2, BTK, C9, CALM2, CAMK1G, CAMK4, CAPN2, CASP10, CASP7, CASP8, CASP9, CCNA1, CCND1, CCR3, CD28, CD3D, CD4, CD40, CD40LG, CDK5, CDK5R1, CHEK2, CHUK, COL4A1, CSF1R, CSF2, CSK, CSNK2A1, CYCS, CYP2E1, DFFA, DYRK1A, E2F1, EEF2, EGR2, EIF5, EP300, ERBB4, EZR, F10, F2, F9, FH, GAD1, GPHN, GRIN1, HK1, HRAS, HSPA1A, IKBKG, IL12B, IL12RB1, IL13, IL22RA2, IL3RA, JUN, KLRC3, LDHC, LEPR, MAP2K2, MAPK11, MAPK8, MAPKAPK3, MASP1, MEF2C, MNAT1, MPI, MYT1, NCOA2, NCOR2, NOX1, ORC6, PCNT, PDE3B, PECAM1, PIK3CA, PLCB1, PLCE1, PPARA, PPP1R12B, PRF1, PRKAG1, PRKCB, PSMD14, PTEN, PTK2, PTPN11, RAB27A, RANGAP1, ROCK1, RPS6KB1, SELL, SELP, SRC, SRF, STAT3, SYNJ2, TNF, TNFRSF13C, TOB1, TUBA4B, TWIST1, WASL, WNT1, YWHAQ, ZAP70
Column: oncotarget-07-35932-s004.xlsx-c2_cp_biocarta_v4_0_symbols-IKBKG
Caption: 15 pathways correlated with at least one gene set using a P <0.01 (see **Supplementary Tables 5**)

Genes (127): ABCB4, ALAS2, ARRB1, BAG4, BCL2, C2, C9, CALM2, CAMK1G, CAMK2A, CAMK4, CARM1, CASP8, CASP9, CD2, CD28, CD3E, CD4, CD40, CD80, CDC25B, CDC34, CDK5R1, CDKN2A, CFTR, CHEK2, CHUK, CKM, COL4A1, COL4A2, CPB2, CSF1R, CSK, CSNK1D, CSNK2A1, CYTH3, DFFA, DFFB, E2F1, EDNRB, EIF1, EIF2AK1, EP300, EPO, F2, F9, FAS, FOSL2, GATA3, GCK, GNGT1, GRB2, GRIN2A, GSK3B, GSN, HK1, HRAS, IKBKG, IL12B, IL12RB1, IL3, IL3RA, ITGA1, ITGB1, JUN, KAT2B, KIF15, KLRD1, KNG1, LPAR2, LTA, MAP2K1, MAP3K5, MAPK14, MAPK8, MAX, MCM4, MEF2C, MEF2D, MYT1, NFATC4, NOS3, NOTCH1, NR2F1, NSMAF, PAX3, PDGFRA, PDK2, PELP1, PGAM1, PLCB1, PPP1R12B, PPP2CA, PRKAG1, PRKAR1A, PRKAR2B, PRKCA, PRKCB, PTEN, PTK2, RAB8A, RAF1, RELA, RPN1, SDHA, SELP, SHH, SNCA, SOD1, SRC, SRF, STAT3, STAT4, TERT, TFDP1, TFPI, TH, TIRAP, TNF, TREX1, TUBA1A, VCAM1, WASF2, WASL, WNT1, ZAP70, ZBTB16
Column: oncotarget-07-35932-s004.xlsx-c2_cp_biocarta_v4_0_symbols-CHUK
Caption: 15 pathways correlated with at least one gene set using a P <0.01 (see **Supplementary Tables 5**)

Genes (131): ABCB1, ACTA1, APC, BCL2, BIRC5, BRCA2, C1S, C2, C6, CABIN1, CALM2, CAMK2B, CAPN1, CASP7, CASP8, CASP9, CCL11, CCR5, CD2, CD28, CD3D, CD3G, CD4, CD40, CD86, CDC25B, CDK5R1, CHEK1, CHEK2, CHUK, COL4A1, COL4A2, COL4A3, CSF1, CSNK1D, CYTH2, DFFB, E2F1, EIF2S3, ERCC3, F2, F2R, F8, FBL, FOXO4, GABRA5, GAS2, GLI1, GNGT1, GSK3B, GSR, HBA1, HDC, HRAS, IKBKG, IL12B, IL13, IL17A, IL1A, IL2RG, IL3, IL6R, ITGA1, ITGA4, ITGB2, KHK, KLRC1, LDB1, MAP2K3, MAP3K1, MAP3K14, MAPK14, MAPK8, MCM3, MDM2, MEF2D, NCOA1, NCOR2, NEDD8, NHERF1, NOS3, NPPB, NUMA1, OGDH, PAK1, PAK3, PDGFRA, PDK2, PDPK1, PDZK1, PLCB1, PLCG1, POLR1C, PPARGC1A, PPP1CA, PPP1R12B, PRAM1, PRKAB2, PRKACB, PRKAR2A, PRKAR2B, PRKCA, PRKCB, PSMC3, PTGER1, PTK2, PTPN13, RAB9A, RAF1, RELA, RHOA, SDHD, SHC1, SHH, SOD2, SPRY2, SRC, SRF, STAT1, STAT4, TERF1, TERT, TFDP1, TLR10, TNF, TPI1, TRAF2, TSC2, VCL, WASF1, WASL
Column: oncotarget-07-35932-s004.xlsx-c2_cp_biocarta_v4_0_symbols-EP300
Caption: 15 pathways correlated with at least one gene set using a P <0.01 (see **Supplementary Tables 5**)

Genes (132): ACTA1, ALAD, ALDOA, ANXA1, APAF1, APC, ARHGEF11, ARNT, ARPC4, BCL2, BORCS8-MEF2B, C1S, C5, C6, CALM2, CAMK1G, CAMK2A, CAMK2D, CASP7, CASP8, CCR2, CD28, CD3D, CD3E, CD58, CDC25C, CDK2, CDK7, CDKN1B, CDKN2A, CHRNG, CHUK, COL4A1, COL4A2, COL4A4, CPT1A, CR1, CSNK1A1, CUL1, CYTH1, DBH, EGFR, EIF1, EIF2S1, EIF2S2, EIF2S3, ELP1, EP300, EPO, EPS15, ERBB3, F2, F2R, FADD, FAS, FGB, FLT3, GABRA6, GNB1, GRIN2B, GSK3A, GSK3B, HMGB2, HRAS, IGF1, IKBKB, IL12B, IL12RB2, IL13, IL18, IL2RG, IL3, IL4, IL7, IRF9, ITGA1, ITGAL, ITGB1, KPNB1, LDHA, LTA, MAP2K2, MAP2K3, MAP3K1, MAP3K7, MAP4K2, MAPK14, MAPK8, MAPT, MAX, MCM6, MRE11, NCOR1, NFATC4, NPPA, PDPK1, PECAM1, PGK1, PLCB1, PPP1CA, PPP1R12B, PPP2R2D, PRKACB, PRKACG, PRKAR1A, PRKAR2A, PRKAR2B, PRKCA, PRKCB, PSMD12, PTK2, RAB2A, RAF1, RAP1B, RARA, RELA, REN, SDHB, SHC1, SNCAIP, SOD3, SPHKAP, STAT1, STAT2, STAT3, SUCLA2, TNF, TRB, TREH, TXLNA, XDH, XIAP
Column: oncotarget-07-35932-s004.xlsx-c2_cp_biocarta_v4_0_symbols-RELA
Caption: 15 pathways correlated with at least one gene set using a P <0.01 (see **Supplementary Tables 5**)

Genes (138): ACTA1, AKT1, APAF1, APC, ARFGAP1, ARHGEF6, ARPC5, BAX, BID, BIRC2, BORCS8-MEF2B, BRCA1, BTRC, C3, C6, CALM1, CALM2, CASP7, CCR1, CD2, CD3D, CD3E, CD3G, CD79A, CD80, CD8A, CDC25C, CDK1, CDK4, CDKN1B, CDKN2A, CDT1, CFL1, COL4A1, COL4A3, COL4A6, CREB1, CS, CSF1, CSF2RB, CSNK1D, EGFR, EGR1, EIF2AK2, EIF2S1, EIF3A, ELK1, ELP1, EP300, ERCC3, ESR1, F2R, FGG, FOXO1, FOXO3, FPR1, GABRA3, GAPDH, GATA1, GNAI1, GNB1, GPT, GRIN2C, GSK3B, GSS, HIF1A, HMGB1, ICAM1, IGF1, IL12RB2, IL1B, IL2RG, IL3, IL6R, IRS1, ITGA1, ITGAL, ITGAM, ITGB2, JAK1, KAT2B, KLRC2, KPNA2, MAP2K1, MAP2K2, MAP3K1, MAPK13, MAPK14, MAPK8, MDM2, MEF2A, NCF2, NFATC4, NGF, NME1, NOG, NPPA, NUP85, PDPK1, PGM1, PIK3CA, PIR, PLAT, PLCB1, PNMT, PPARG, PPP1R12B, PPP2R2A, PRKAB1, PRKACB, PRKACG, PRKAR2A, PRKAR2B, PRKCA, PRKCB, PSMA1, RAB6A, RAD17, RAF1, RALA, RARA, RB1, RELA, RIPK1, RXRA, SDHC, SHC1, SPRY1, STAT2, STAT3, STAT4, TFDP1, TIRAP, TNF, TRA, UBE2G2, VCL, ZFYVE9
Column: oncotarget-07-35932-s004.xlsx-c2_cp_biocarta_v4_0_symbols-TNF
Caption: 15 pathways correlated with at least one gene set using a P <0.01 (see **Supplementary Tables 5**)

Genes (148): ABL1, ACO2, ACTA1, ADCY1, AKAP13, APAF1, APEX1, ARFGAP3, ARFIP2, ARHGAP5, ARHGEF4, ARPC1A, ARPC5, BCAR1, BIK, BIRC3, BLVRA, BTRC, C3, C5, CALM1, CAMK2B, CAPNS1, CASP3, CCL3, CD3D, CD3E, CD3G, CD86, CDK1, CDK2, CDK4, CDKN1A, CHEK1, CHUK, COL4A2, COL4A4, COL4A5, CPOX, CREB1, CREM, CTNNB1, DDX5, DVL1, EGFR, EIF1AX, EIF2S1, EIF2S2, EIF4G3, EP300, EPHA4, ESR1, F2R, FASLG, FGG, FOSL1, FOXO3, GABRA4, GNAI1, GNAS, GNGT1, GPX1, GRB2, GSK3B, GZMB, HDAC3, HIF1A, HSPA1A, ICAM1, IGF1R, IKBKB, IL12A, IL2RB, IL4, IL5, IL6ST, IL7, JAK3, LCT, LIMK1, MAFK, MAP2K1, MAP3K1, MAPK14, MAPK8, MBL2, MCM5, MEF2A, NBN, NFATC4, NFKB1, NOS2, NRG1, PAK2, PDPK1, PECAM1, PFKM, PKLR, PLCB1, PML, PPARD, PPP2CA, PPP2R2B, PPP3CB, PRF1, PRKAA2, PRKACB, PRKACG, PRKAR1B, PRKAR2B, PRKCA, PRKCB, PROS1, PSEN1, PSMD6, PTPN11, PTPRC, RAB1A, RAF1, RAPSN, RB1, RCC1, RELA, SHC1, SIN3A, SLC25A6, SNAI2, STAT1, STAT3, STAT4, SUFU, TEP1, TFDP1, TGFB2, TNF, TNFRSF1B, TNFSF13, TP53, TPH1, TRB, TYK2, UBE2G1, VCAM1, VEGFA, VHL, WASF1, WEE1, XPO1
Column: oncotarget-07-35932-s004.xlsx-c2_cp_biocarta_v4_0_symbols-IKBKB
Caption: 15 pathways correlated with at least one gene set using a P <0.01 (see **Supplementary Tables 5**)

Genes (156): ACTA1, ACTR2, ADCY1, AKT1, ALDOB, AP2A1, ARHGEF6, ARPC1A, ARPC4, ARRB1, BAX, BCAR1, BCL2L1, BIRC3, BLVRB, BORCS8-MEF2B, BRCA1, C1QB, C4B, C5, CALM1, CAMK2A, CAMK2D, CAMK2G, CASP1, CASP4, CBL, CD2, CD247, CD28, CD3E, CD3G, CD79B, CD8A, CDC25A, CDK1, CDK4, CMA1, COL4A2, COL4A3, COPA, CREB1, CREBBP, CSF2RB, CSNK1A1, CTNNA2, CTNNB1, DLG4, DNAJA3, DNAJC3, DNM1, DVL1, E2F1, EIF2B4, EIF2S1, EIF4E, EIF6, ELK1, F13A1, FAS, FECH, FXYD2, FYN, GABRA1, GATA4, GHR, GNA12, GNAI1, GNAS, GNGT1, GRM1, GZMB, HDAC3, HLA-DRB1, IDH2, IFNGR2, IGF1, IKBKB, IL12A, IL15, IL17A, IL1A, IL22, IL4R, IL5RA, ITGAL, ITGB3, JUND, KITLG, KNG1, KRAS, LEP, LMNA, MAP2K1, MAP2K2, MAPK14, MAPKAPK2, MAPKAPK5, MCM7, MKNK2, MLX, MT-CO1, MTA3, MYL2, NCOA3, NFATC3, NFKB1, NGF, NR3C1, OPRK1, P4HB, PFKL, PIK3CA, PPARA, PPARGC1A, PRKACB, PRKACG, PRKAG1, PRKAR1B, PRKAR2B, PRKCA, PRKCB, PROC, PSMA5, PTPN11, RAF1, RAPSN, RB1, RELA, RHOA, RIPK2, RXRA, SELE, SELL, SELP, SERPINE1, SH3GLB1, SHC1, SKP2, SLC2A4, STAT1, TGFB1, TGFB2, THRB, TNF, TNFSF13B, TOP2B, TPI1, TPX2, TRA, TRAF6, UBE2L6, VAV1, WEE1, WIF1, XIAP
Column: oncotarget-07-35932-s004.xlsx-c2_cp_biocarta_v4_0_symbols-TNFRSF1B
Caption: 15 pathways correlated with at least one gene set using a P <0.01 (see **Supplementary Tables 5**)

Genes (152): ABCB11, ACTR2, ACTR3, ADAM12, ADCY1, AGT, AKT1, APAF1, APOA2, APP, ARHGEF17, ARHGEF4, BAX, BCAR1, BIRC2, BIRC3, C1QA, C1QB, C4A, C6, CALM1, CAMK2B, CAMK2G, CAP1, CAPNS1, CARD16, CASP3, CBL, CCNB1, CD2, CD247, CD28, CD33, CD3E, CD8A, CDK2, CDKN1A, CDKN1B, CHEK1, COL4A3, COL4A4, CR2, CREB1, CREBBP, CSF3, CTNNB1, DAG1, DDX20, DIAPH1, DNM1, EGF, EIF2B5, EIF4G3, ELAVL1, ELK1, ENDOG, ENO1, EPHB1, FGA, GABRA2, GJA1, GNAQ, GNAS, GNGT1, GRIN2D, GSN, ICAM1, IFNB1, IFNGR2, IGF1, IKBKB, IL12A, IL18, IL1A, IL2RG, IL4, IL6, IL6ST, ITGAL, ITK, JAK1, JAK2, JUNB, KEAP1, MAP2K1, MAP3K7, MAPK14, MBD3, MDH1, MDM2, MED1, MEF2A, MKNK1, MLXIPL, MTOR, NCOA2, NCOA3, NDUFA1, NFKBIA, NR0B1, NUCLEOLIN, P4HB, PAK1, PAK2, PDPK1, PIK3CA, PPP3CA, PPP3CC, PRKAA1, PRKACB, PRKACG, PRKAR1A, PRKAR2B, PRKCA, PRKCB, PRKN, PSMA7, PYGM, RAB4A, RAD9A, RAF1, RAN, RB1, RELA, RHOA, RPN2, RPS6KB1, RYR2, SELP, SERPINE1, SHC1, SKP1, SKP2, SLC2A3, SOCS1, SPTAN1, STAT1, STAT4, STAT6, TGFB2, THRA, TNF, TNFRSF13B, TNFRSF1B, TNFRSF9, TOB2, TP53, TRAF6, TRB, TSC2, UROS, WASF1
Column: oncotarget-07-35932-s004.xlsx-c2_cp_biocarta_v4_0_symbols-HDAC3
Caption: 15 pathways correlated with at least one gene set using a P <0.01 (see **Supplementary Tables 5**)

Genes (163): ACACA, ADCY1, AGTR1, AKT1, ANPEP, APAF1, APOA1, ARHGAP5, ARHGEF17, ARHGEF2, ARPC1B, ARPC5, ARRB1, ATP5F1A, BAD, BIN1, C1R, CALM1, CAPNS1, CARM1, CASP3, CAT, CBL, CCNA1, CCNB1, CCNE1, CCT4, CD34, CD3D, CD3G, CD44, CDK1, CDK11B, CDK5, CDKN1A, CDKN1B, CFD, CHRM1, COL4A4, COPS5, CORIN, CREB1, CTNNA3, CTNNB1, CUL1, CYTH4, DNM1, DUSP1, E2F4, EGF, EGFR, EIF2AK2, EIF2B2, EIF4G2, ELK1, EP300, EZR, F2R, FANCE, FASN, FGA, FYN, FZD1, GABARAP, GHR, GLI2, GNA13, GNAQ, GNB1, GPI, GPR37, GRB2, GSK3B, HBA2, HDAC1, HGF, HIF1A, HLA-DRA, HLA-DRB1, HNF1A, HSPB1, IFNG, IGF1, IGF1R, IKBKB, IL10, IL18, IL4, ILK, ITGA4, JAK1, JAK2, JAK3, LAT, LMNB1, LYN, MAP2K1, MAP2K6, MAP3K1, MAPK14, MAPK3, MASP2, MDM2, MTOR, MUSK, MYD88, MYL2, MYLK, NCOA1, NFKB1, NFKBIA, NMI, NR0B2, NRIP1, PAK1, PIK3CA, PLG, POLR1D, PPIA, PPP2CA, PRF1, PRKACB, PRKACG, PRKAR1A, PRKAR2A, PRKCA, PRKCB, PROS1, PSMA4, PTCH1, PYGL, RAB5A, RAF1, RANBP1, RARA, RB1, RELA, RHOA, RPS6KA5, SERPINC1, SET, SHC1, SLC23A2, SP1, SPHK1, SPTAN1, STAT1, STAT4, TGFB1, TGFB2, THY1, TLR9, TNF, TNFRSF11A, TNFRSF1B, TNFSF12, TOP2A, TP53, TRA, TRADD, TRAF6, WT1, XIAP
Column: oncotarget-07-35932-s004.xlsx-c2_cp_biocarta_v4_0_symbols-TNFRSF1A
Caption: 15 pathways correlated with at least one gene set using a P <0.01 (see **Supplementary Tables 5**)

Genes (165): ABL1, ACE, ACTN1, ACTR3, AHSP, AKAP8, AKT1, ANPEP, AP2M1, APAF1, ARHGEF11, ARPC1A, ARPC3, AURKA, AXIN1, BAX, BCL2, C1QA, C1QC, C8A, CALM1, CAMK2D, CAPNS2, CASP3, CASP6, CCL2, CCL4, CCNH, CD34, CD36, CD3D, CD3E, CDC25B, CDK1, CDKN1A, CDKN2B, CHEK1, CHRD, CRADD, CREB1, CRK, CUZD1, CXCL8, CYCS, DLL1, DNM1, DPF2, EDN1, EGFR, EIF2AK3, EIF2B3, EIF4G2, EIF5, ELK1, FASLG, FGB, FGG, FZD1, GLI3, GNA12, GNAQ, GNAS, GNGT1, GTF2F1, GZMA, HDAC5, HDAC8, HIC1, HLA-DRA, HLA-DRB1, HMOX1, HSPB1, HSPB2, ICAM1, ICOSLG, IFNAR1, IFNG, IFNGR2, IGF1, IGF1R, IKBKB, IL16, IL2RB, IL5, INS, ITGAM, ITGB1, JAK2, KDELR3, KITLG, KNG1, L1CAM, LCK, LDHB, LMNA, MAFG, MAP2K1, MAP2K4, MAP2K6, MAP4K5, MAPK14, MAPK3, MCM2, MET, MTOR, MYLK, NGFR, NR1I3, PAK2, PAQR5, PFKL, PIK3CA, PIK3R1, PLA2G4A, PLAT, PLCG1, PPP2CA, PPP3CA, PPP3CC, PRKAB2, PRKACG, PRKAG3, PRKAR1A, PRKAR1B, PRKAR2A, PRKAR2B, PRKCA, PRKCB, PSMA3, PTPRA, PTPRR, RAB7A, RALBP1, RAP2B, RBX1, RELA, RHOA, RXRA, SELPLG, SERPINB2, SH3KBP1, SHC1, SKP1, SLC23A1, SLC2A4, SP1, SPRY4, SRC, STAT5B, SYK, TAB1, TGFB1, TLR9, TNFRSF1A, TNFSF10, TP53, TRAF3, TRAF5, TRAF6, TRB, UBE2L3, UQCRC1, VAV2, VCL, VEGFA
Column: oncotarget-07-35932-s004.xlsx-c2_cp_biocarta_v4_0_symbols-TRAF6
Caption: 15 pathways correlated with at least one gene set using a P <0.01 (see **Supplementary Tables 5**)

Genes (158): ABCC3, ACTR2, AGTR2, AKT1, AMPH, ANP32A, APP, ARHGEF3, ARPC1B, ARPC2, ASPH, BAX, BCL2L1, BIRC3, C1R, C4B, C5, C7, CALM1, CALM3, CAMK2G, CAPNS2, CASP1, CCND1, CD3E, CD3G, CD7, CDC25C, CDK1, CDKN1A, CDKN2D, CFLAR, CHN1, CHRNB1, COL4A6, CRADD, CREBBP, CSF3, CTNNA1, CXCL12, CYCS, DAXX, DNM1, EDNRA, EEF2K, EGF, EIF2AK2, EIF2AK4, EIF2S2, ELK1, EPOR, F3, FANCG, FAT1, FCGR2B, FGF2, FZD1, GBF1, GNA13, GNAI1, GNAS, GNB1, GNGT1, GRB2, GZMB, HDAC5, HLA-DRA, HLA-DRB1, HMBS, HNF1A, HSP90AA1, HSPB2, ICAM1, IFNAR2, IFNB1, IFNG, IGF1, IGF1R, IL1A, IL9, ITGB1, ITGB2, JAK1, JAK3, KLRC4, LAMA3, LBP, LMNB1, LPAR1, MAFF, MAL, MAP2K1, MAP2K4, MAP3K1, MAP3K7, MAPK1, MAPK3, MDM2, MEF2A, MKNK1, MPL, NCAPD2, NCOA3, NTRK1, OPHN1, ORC1, PIK3CA, PLAU, PLCG1, PPP1CA, PPP2CB, PPP3CB, PPP3CC, PRKACG, PRKAG2, PRKAR1A, PRKAR1B, PRKAR2A, PRKAR2B, PRKCA, PRKCZ, PROC, PROS1, PSMA2, PTCH1, PTK2, PTPN6, PXN, RAB3A, RALBP1, RELA, RHOA, SIN3B, SLC25A4, SLC2A1, SLC2A4, SMAD3, SRC, STAT1, STAT5A, STAT5B, TBP, TBX2, TGFB1, TNF, TNFRSF1A, TOLLIP, TP53, TRA, TRAF2, TRAF3, TRAF6, TRB, TUBA3C, TYK2, UBE2E2, UBE2M, ZYX
Column: oncotarget-07-35932-s004.xlsx-c2_cp_biocarta_v4_0_symbols-FADD
Caption: 15 pathways correlated with at least one gene set using a P <0.01 (see **Supplementary Tables 5**)

Genes (145): ACTR3, ADAM17, ADCY1, ADRB2, AGT, ARHGDIB, ARHGEF11, ARHGEF18, ARPC3, ATM, BAX, C1QC, C3, C4A, CALM1, CAMK1, CCL4, CCNA1, CD247, CD3E, CD3G, CD5, CDK1, CDK2, CDKN2D, CFL1, CKS1B, COL4A6, CRADD, CREBBP, CRKL, DAXX, DUSP1, EGF, EIF2B5, EIF2S1, EIF4G1, EIF4G2, ESR1, F11, F5, FAS, FGA, FGG, FOS, FYN, GADD45A, GNA15, GNAQ, GPD2, GRB2, GTF2E1, HDAC5, HNF1A, IFNA1, IFNB1, IFNGR1, IGF1R, IL15, IL2, IL4, IL6, ITGB1, ITGB2, JAG1, JAK2, JAK3, KDELR1, KITLG, LAMA2, LEF1, LMNA, LPAR3, MAP2, MAP2K1, MAP2K4, MAPK1, MAPK3, MAPKAPK2, MASP1, MED1, MET, MYD88, MYL2, NFATC3, NFKB1, NGF, NR1H4, ORC2, PAK2, PDGFA, PICALM, PIK3CA, PIN1, PLG, POLR1A, POLR2A, PPP3CC, PRKAB1, PRKACB, PRKAR1A, PRKAR1B, PRKAR2A, PRKCA, PSMC2, PTGS1, PTPRC, PXN, RAB11A, RAC1, RALGDS, RASA1, RBL2, ROCK1, RPS6KB1, SHC1, SLC7A1, SMAD4, SMO, SMPD1, SOCS3, SOS1, SPEN, SRC, STAT5A, SUMO1, TAF1, TANK, TGFB3, TLN1, TNFAIP3, TNKS, TNS1, TOLLIP, TP53, TRA, TRAF2, TRAF6, TRB, TUBA4A, TYK2, UROD, VEGFA, XIAP, YWHAH
Column: oncotarget-07-35932-s004.xlsx-c2_cp_biocarta_v4_0_symbols-CREBBP
Caption: 15 pathways correlated with at least one gene set using a P <0.01 (see **Supplementary Tables 5**)

Genes (136): ACTN2, AKT1, ARF1, ARHGEF3, ARNT, ARPC1B, ARPC2, ATF2, ATM, BAD, C5, C8A, CALM1, CAMKK1, CAPNS2, CASP3, CASP6, CCND1, CCNE1, CCR3, CCR5, CD247, CD3G, CDC34, CDC42, CDKN1A, CDKN2B, CEBPA, COL4A5, CSF3, CXCL12, CXCL8, CXCR3, CXCR4, CYCS, CYP1A2, EGFR, EIF4A1, ETS1, F7, FADD, FASLG, FKBP1A, FOS, GADD45A, GAPDH, GH1, GHR, GNB1, GRB2, GRK4, GTF2A1, GZMB, HBB, HDAC1, HDAC11, HLA-DRA, HSP90AA1, HSPB1, HUS1, IFNA1, IFNG, IGF1R, IKBKB, IL4, IL9, INS, ITGB1, JAK2, KIT, LIMK1, LMNA, MAP2K1, MAP2K6, MAP3K14, MAPK1, MAPK3, MAPK7, MBL2, MKNK1, MYD88, MYL2, NFATC2, NME1, NOS1, ORC4, PAK2, PAK4, PARP1, PDE3A, PDGFRA, PGR, PIK3CA, PKN1, PLCG1, PLG, POLR1B, PPARA, PPP1CA, PPP2CA, PPP3CA, PPP3CC, PRKACB, PRKACG, PRKAR1A, PRKAR1B, PRKAR2A, PRKCA, PROC, PSMB3, PTK2B, PXN, RAP1A, RBPJ, RHOA, RIPK1, SH3GLB2, SHC1, SMAD3, SOCS3, SRC, STAT1, STAT5B, STAT6, SYK, TANK, TAX1BP3, TGFB1, TGFBR2, TLE1, TNFRSF17, TRA, TYK2, UBE2F, YWHAH, ZBTB7A
Column: oncotarget-07-35932-s004.xlsx-c2_cp_biocarta_v4_0_symbols-RIPK1
Caption: 15 pathways correlated with at least one gene set using a P <0.01 (see **Supplementary Tables 5**)

Genes (127): ACTN3, AKAP9, AKT1, ARF1, ARFGEF2, ARHGAP4, ARHGEF15, ARPC3, ATM, AXIN1, B2M, C4B, C7, CAMKK2, CAPNS2, CARM1, CASP3, CCND1, CCR5, CD247, CD3G, CDC25B, CDK1, CDK2, CDK4, CDK5, CDK6, CFLAR, CREBBP, CXCL8, DIAPH1, ECSIT, EIF4A2, EIF4E, EIF4G1, ELK1, ESRRA, FAS, FOS, FZD1, GNAI1, GNAS, GNGT1, GRB2, HCK, HDAC2, HSPB2, IFNB1, IGF1R, IL10, IL11, IL2RA, IL4, IL4R, IL5, INS, ITGAX, ITGB2, JAK1, JAK2, KCNIP3, KITLG, KLKB1, LDHA, LEF1, LIMK1, LMNB1, MAP2K4, MAP3K14, MAPK3, MARCKS, MKNK1, MTA1, NFATC3, NFKB1, NFKBIA, NGFR, NME2, NR1H3, NUMA1, PDE2A, PIK3CA, PIK3CG, PITX2, PLAU, PLCG1, POLR2A, PPP2CA, PPP3CC, PRKAA2, PRKACB, PRKACG, PRKAR1B, PRKAR2A, PTEN, PTK2, PTK2B, PTPN6, PTPN7, PTPRC, RAC1, RAD1, RHOA, RIPK1, RPS6KB1, SERPINC1, SKIL, SMAD5, SMPD2, SPTAN1, SRA1, STAT1, STAT2, STAT5B, STAT6, TGFB3, TGFBR3, TIMP3, TLR4, TNFAIP3, TNFSF11, TRA, TRAF2, TRB, UBA1, USH1C, UTRN
Column: oncotarget-07-35932-s004.xlsx-c2_cp_biocarta_v4_0_symbols-NFKB1
Caption: 15 pathways correlated with at least one gene set using a P <0.01 (see **Supplementary Tables 5**)

Genes (119): ACTN1, ADCY1, AGTR1, AP2A1, ARHGAP1, ARHGEF18, ATF2, ATR, BDKRB2, C4A, C7, CALM1, CALM3, CASP2, CDC25C, CDK4, CDKN2C, CFLAR, CLTB, CREB1, CSF3, CTBP1, CXCR3, DFFA, DRD1, EIF4E, EIF4EBP1, EIF4G1, FADD, FASLG, FGA, FGB, FOS, GNB1, GNGT1, GRB2, GRIP1, GTF2B, HDAC1, HLA-A, HSP90AA1, ICOS, IFNA1, IFNB1, IFNG, IKZF3, IL10RA, IL11, IL1RAP, IL2, IL2RA, IL4, IRAK1, IRS1, ITGA1, JAK2, JAK3, LIMK1, LIN7A, LMNB2, MAP2K4, MAP3K14, MAPK1, MAPK3, ME1, MYC, MYD88, MYL2, MYLK, NCKAP1, NFATC1, NFKB1, NFKBIA, NKX2-5, NOS3, NTRK1, ORC5, PAK1, PCNA, PIK3CA, PIK3CG, PIK3R1, PLCG1, PPP2R1A, PPP3CB, PPP3CC, PRKACG, PRKAR1A, PRKAR1B, PRKCA, PRKCE, PSMB2, PTK2, PTK2B, PXN, RAD51, RBL1, RHOA, RIPK1, S1PR1, SMAD3, SOS1, SPRY3, SRC, STAT2, STAT5A, STAT5B, SUMO1, TGFB2, TGFBR1, TGFBR3, TNFRSF10A, TP53, TRA, TRADD, TRAF2, TRRAP, TSC1, XRCC5
Column: oncotarget-07-35932-s004.xlsx-c2_cp_biocarta_v4_0_symbols-NFKBIA
Caption: 15 pathways correlated with at least one gene set using a P <0.01 (see **Supplementary Tables 5**)

Genes (107): ABL1, ADCY1, AKT1, ARHGAP6, ARHGEF15, ARHGEF16, ATM, B2M, BAD, CALM1, CALM3, CASP3, CCND1, CCNE1, CCR5, CD247, CDC42, CDC6, CDK7, CTF1, CXCL8, CXCR4, DIABLO, DRD2, DYRK1B, EGF, EGR3, EIF2B1, EIF2S2, EIF4A1, ETS2, FOS, GADD45A, GH1, GNAS, GNGT1, GRB2, HDAC1, HLA-DRB1, HSP90AA1, IFNG, IL2, IL22RA1, IL4, IL6, IRS1, ITGA1, ITGB1, ITGB3, JAK2, KDELR2, KNG1, LCK, LMNB2, MAF, MAP2K2, MAP2K4, MAP3K1, MAP3K14, MAPK1, MAPK3, MASP2, MYL2, NCOR2, NFKB1, NFKBIA, NLK, NQO1, NRG3, PDGFA, PIK3CG, PIK3R1, PLAT, PLCG1, PLD1, POLR2A, PPP2CA, PPP3CB, PRF1, PRKAA1, PRKACB, PRKAR2A, PSMB5, PTPN6, PTPRB, PXN, RAC1, RB1, RHOA, RIPK1, SERPINC1, SMAD4, SMAD5, SMAD7, SP100, SP3, STAT5A, SYK, TBP, TLR4, TNFAIP3, TOLLIP, TP73, TRADD, TRAF2, TUBA1C, WASF3
Column: oncotarget-07-35932-s004.xlsx-c2_cp_biocarta_v4_0_symbols-TRADD
Caption: 15 pathways correlated with at least one gene set using a P <0.01 (see **Supplementary Tables 5**)

Genes (104): ACTN2, AKT1, APC, ARFGEF1, ARHGAP5, ARPC2, ATF2, BAD, BCL2, BCR, C8A, CALM3, CAMK4, CCNE1, CD247, CD40LG, CDC25A, CEBPB, COL4A6, CREBBP, CTSD, CXCL8, CXCR3, CYCS, DFFA, ECSIT, EEA1, EIF2B5, EIF2S3, EIF4A2, FADD, FCER1G, FGB, FHL2, FOS, GNA11, GNB1, GNGT1, HLA-DRA, IFNA1, IFNG, IFNGR1, IL10RB, IL12B, IL2, IL5, IL7R, INS, IRAK2, LCK, LMNB2, MADD, MAP2K1, MAP2K3, MAP2K4, MAP3K1, MAP3K14, MAPK1, MAPK3, MKNK1, MYC, MYLK, MYOD1, NCOR1, NFKB1, PAK1, PAK5, PAQR7, PDGFRA, PIK3C2G, PIK3CA, PIK3R1, PLCG1, PPP1R1B, PPP2CA, PPP2R1B, PPP3CA, PPP3CC, PRKACG, PSMB4, PTK2B, PTPN6, RAC1, RAD50, RAD51, RAP1B, RB1, RIPK1, ROCK1, RPS6KA1, RPS6KB1, SIRT1, SOS1, STAT5A, STAT5B, SYNJ1, TAB1, TGFB3, TGFBR2, TGFBR3, TLN1, TRAF1, XRCC6, YWHAH
Column: oncotarget-07-35932-s004.xlsx-c2_cp_biocarta_v4_0_symbols-Unnamed_18
Caption: 15 pathways correlated with at least one gene set using a P <0.01 (see **Supplementary Tables 5**)

Genes (90): ACTN3, AHSP, AKT1, ARHGEF16, ARPC4, ATF2, ATM, BAD, BCL2L1, C7, CABIN1, CAMK2A, CDC42, CDH1, CFLAR, CREBBP, CSK, CXCR4, CYCS, DFFB, DMD, EIF4A2, ETV3, EZR, F12, FANCF, FCER1A, FLT1, FOS, GADD45A, GNAI1, GPLD1, GRB2, HDAC2, HDAC6, HLA-DRB1, IL10, IL12RB1, IL13, IL1B, IL2, IL4, INPPL1, INSR, MAP2K2, MAP3K1, MAP3K14, MAP3K7, MAPK1, MAPK3, MYC, MYLK, NFATC2, NFKB1, NFKBIA, NOS2, NOS3, ORC3, PDGFRA, PDPK1, PIK3CA, PIK3CG, PIP5K1A, PKN1, PLCG1, PLK1, PPP3CA, PRKAG2, PRKAR1A, PRKAR1B, PRKCD, PSMD11, RAB5A, RAC1, RAPGEF2, RB1, RBL1, RHOA, RPS6KA5, SKP2, SNAI1, SOS1, SYK, TAB2, TGFB1, TGFBR1, TGFBR2, TRB, VAV1, YWHAH
Column: oncotarget-07-35932-s004.xlsx-c2_cp_biocarta_v4_0_symbols-Unnamed_19
Caption: 15 pathways correlated with at least one gene set using a P <0.01 (see **Supplementary Tables 5**)

Genes (84): ARPC5, ASAH1, ATR, BAD, BTK, CAMK2B, CASP6, CCL11, CCNB1, CCND2, CDH1, CDK6, CFB, CHRNA1, COL4A5, COL4A6, CTTN, DFFB, DVL1, EDN1, EIF4B, EIF4E, ENDOG, EPOR, FOS, FYN, GNGT1, GTF2A1, HIF1A, HLA-DRA, HSP90AA1, HSPA1A, IKBKB, IL12B, IL18R1, IL1B, IL1R1, IL2RA, IL9, ITGB1, JAK1, LY96, MAP2K1, MAP2K6, MAP3K5, MAPK1, MAPK3, MAPK9, NFATC1, NFATC2, NFKB1, NFKBIA, NTRK1, PAK1, PDGFA, PFKP, PGLYRP1, PIK3CG, PIK3R1, PIP5K1B, PLD1, PRKAR1A, PRKAR1B, PRKAR2A, PRKCG, PSMB7, PTK2B, RAD50, RASA1, RHOA, ROCK1, SMAD2, SRC, STAT5A, TBXAS1, TGFBR1, TLN1, TLR7, TNFRSF10B, TP53, TRA, TRAF2, VIPR2, YWHAB
Column: oncotarget-07-35932-s004.xlsx-c2_cp_biocarta_v4_0_symbols-Unnamed_20
Caption: 15 pathways correlated with at least one gene set using a P <0.01 (see **Supplementary Tables 5**)

Genes (75): ADCY1, AKT1, AP2M1, ARHGEF10, ARPC4, ATM, BAD, BAK1, BLNK, CAMK2D, CCNB1, CCND1, CD247, CDC25C, CDK6, CTLA4, DVL1, EIF4E, F2RL3, F7, FANCC, FLT1, FOS, GNAQ, GNAS, GRB2, GZMB, HLA-A, IGFBP3, IL12A, IL12RB2, IL6, IRAK1, IRS1, ITGAV, JAK1, LCK, LYN, MAP2K2, MAP2K6, MAP3K14, MAP3K5, MAP3K7, MAPK3, MYLK, NCK1, NFATC1, NFKB1, NKX2-5, PAK1, PIK3C2G, PIK3CG, PIK3R1, PPARD, PRKACA, PRKAR1A, PRKAR1B, PRKAR2A, PRKCH, PSMB6, PTGS2, PTK2, RAP1A, RBBP8, RIPK1, RPS6, RPS6KB1, SERPING1, SOS1, SRC, TGFB3, THPO, TLR2, TRADD, VHL
Column: oncotarget-07-35932-s004.xlsx-c2_cp_biocarta_v4_0_symbols-Unnamed_21
Caption: 15 pathways correlated with at least one gene set using a P <0.01 (see **Supplementary Tables 5**)

Genes (68): AIFM1, AKT1, ARHGDIB, ARPC1A, ARPC5, ATM, BCAR1, BID, BTK, CAMK2G, CAPNS2, CASP2, CASP3, CCNE1, CXCL8, DDIT3, DHFR, DOCK1, EIF4EBP1, EPN1, F11, F2RL3, FANCD2, FOS, FRAT1, HDAC7, HSD17B4, IL12A, IL18R1, IL1RN, IL2, IL5, IL6, IL7, IRAK1, ITGB1, JAK3, KDR, LCK, MAP2K3, MAP3K1, MAP3K14, MAP4K3, MAPK1, MAPK3, MYC, MYL7, NFKB1, PIK3C2G, PIK3R1, PPP3CB, PRKACB, PRKAR1B, PRKAR2A, PRKCD, PTK2, PXN, RAC1, RASA1, RB1, SMPD1, SOS1, SRC, STAT5B, TGFB3, TRIO, UBE2A, YWHAH
Column: oncotarget-07-35932-s004.xlsx-c2_cp_biocarta_v4_0_symbols-Unnamed_22
Caption: 15 pathways correlated with at least one gene set using a P <0.01 (see **Supplementary Tables 5**)

Genes (66): AP2M1, ARHGEF7, ARPC1A, ATF2, AXIN1, CALM3, CAMK1, CASP3, CCNB1, CCNE1, CCNH, CCR3, CDC25A, COL4A5, CXCR3, DAXX, EIF2S1, GNB1, IL10, IL1A, IL2, ITGA1, LMNB2, MAP2K1, MAP3K1, MAP4K1, MAPK1, MAPK10, MAPK3, MYC, NCOR2, NFKB1, NFKBIA, PAK1, PARP1, PIK3CA, PIK3CG, PIK3R1, PLA2G4A, PPP3CA, PPP3CB, PRKACB, PRKACG, PRKAR1B, PRKCE, PTK2, PTPRC, PXN, RAC1, ROCK1, ROCK2, RPA1, RPS6KA1, RXRA, SMAD1, SMAD6, SOS1, STAT5A, TGFB3, TGFBR1, TLR6, TNFRSF1A, TRADD, UBE3A, VIP, YWHAH
Column: oncotarget-07-35932-s004.xlsx-c2_cp_biocarta_v4_0_symbols-Unnamed_23
Caption: 15 pathways correlated with at least one gene set using a P <0.01 (see **Supplementary Tables 5**)

Genes (59): ACTR2, ARHGAP5, ARHGEF10, ATF1, ATM, BAIAP2, BMPR2, CCND3, CCR4, CD14, CDC42, CHRNA1, CRKL, EIF1AX, ETV5, F5, FAS, GNAS, GRB2, H3C14, HDAC1, HLA-DRB1, IL4, INSR, MAP2K2, MAP2K3, MAP2K7, MAP3K1, MAP3K5, MAPK1, MAPK11, MAPK3, NCF2, NFKBIA, NFKBIB, PABPC1, PARP1, PFN1, PIK3CA, PIK3CG, PIK3R1, PLCG1, PPP3CA, PRKAG3, PRKAR1B, PRKCE, PRKDC, PSMA6, PXN, RASA1, RB1, RPS6, SOS1, TGFB3, TGFBR1, TNFRSF1A, TNFRSF25, TNNI1, VAV1
Column: oncotarget-07-35932-s004.xlsx-c2_cp_biocarta_v4_0_symbols-Unnamed_24
Caption: 15 pathways correlated with at least one gene set using a P <0.01 (see **Supplementary Tables 5**)

Genes (47): ACTR2, ARHGEF12, ARHGEF7, ATR, BCL2, BMPR1A, BRCA1, CALM3, CAMK2A, CASP2, CCR5, CD79A, CREB1, CRK, CXCL8, DFFA, DUT, FLT4, GRB2, HLA-DRA, HOXA7, HRAS, IL5, MAP2K1, MAP2K2, MAP3K1, MAPK1, MAPK3, MDM2, NFKB1, PAK1, PIK3CG, PIK3R1, PLCG1, PPP2R5A, PRKACG, PRKAR1A, PSMA7, RAC1, RPS6KA1, RPS6KB1, SOS1, TAB1, TLN1, TLR4, TRADD, YWHAH
Column: oncotarget-07-35932-s004.xlsx-c2_cp_biocarta_v4_0_symbols-Unnamed_25
Caption: 15 pathways correlated with at least one gene set using a P <0.01 (see **Supplementary Tables 5**)

Paper: PMC5094973 (part 1 of 2)
